Source: Rummagene, which extracts columns of genes from supplementary tables. Genes are given as human symbols even where the study used another organism, and not in the table's order.

Genes (6): GAPDH MAPK1 MAPK3 MAPK8 MAPK9 MMP9
Column: fncel-11-00218.nxml--Gene
Caption: ABI 7500 Real-Time PCR System (Applied Biosystems, USA). To amplify fragments of MMP-9, p38, ERK**1**  Oligonucleotide sequences used for real-time RT-PCRMMP-9p38ERK1ERK2JNK1JNK2GAPDH

Paper: PMC5516094
